Gene lists read by software from the paper's tables and supplementary files (Rummagene). Names were converted to human gene symbols, whatever the organism studied; row order is not kept.

Genes (10): ACTB ADAR AHCY ATF4 CCAR1 CCNH EEF1A1 EIF3C FAU OS9
Column: DataSheet2.xls-A3A_Overlap_with_TCGA-Molecules

Genes (11): ATF4 BMP6 CPSF6 EEF1A2 EIF3D FAU FBL HSP90AA1 P4HB PABPC1 RPL10
Column: DataSheet2.xls-A3A_Overlap_with_TCGA-Unnamed_6

Genes (10): CPSF7 CSDE1 EEF1B2 EIF1 EIF3E HEATR1 HSP90AB1 PSMA3 RPL10 RPL10A
Column: DataSheet2.xls-A3A_Overlap_with_TCGA-Unnamed_7

Genes (10): DDX17 DDX46 EEF2 EIF3C EIF4H IMP3 NME7 PSMA5 RPL10A RPL11
Column: DataSheet2.xls-A3A_Overlap_with_TCGA-Unnamed_8

Genes (8): DDX5 EIF3D FAU MPHOSPH10 PCM1 PSMB4 RPL11 RPL13
Column: DataSheet2.xls-A3A_Overlap_with_TCGA-Unnamed_9

Genes (10): DHX9 EIF3E FUS NUCLEOLIN PABPC1 PPP2R3B RPL10 RPL13 RPL14 SEM1
Column: DataSheet2.xls-A3A_Overlap_with_TCGA-Unnamed_10

Genes (10): DNAJC8 EIF4G2 HNRNPA1 NOP58 PSMA3 RPL10 RPL10A RPL14 RPL15 UBA52
Column: DataSheet2.xls-A3A_Overlap_with_TCGA-Unnamed_11

Genes (10): FAM50A FAU HNRNPA2B1 PSMA5 RPL10 RPL10A RPL11 RPL15 RPL18 UBB
Column: DataSheet2.xls-A3A_Overlap_with_TCGA-Unnamed_12

Genes (10): FUS HNRNPA1 HSP90AA1 PSMB4 RPL10A RPL11 RPL13 RPL18 RPL18A UBC
Column: DataSheet2.xls-A3A_Overlap_with_TCGA-Unnamed_13

Genes (10): HNRNPA1 HSP90AB1 HSPA5 RPL11 RPL13 RPL14 RPL18A RPL19 SEM1 VCP
Column: DataSheet2.xls-A3A_Overlap_with_TCGA-Unnamed_14

Genes (9): HNRNPA2B1 HSPA8 IRS1 RPL13 RPL14 RPL15 RPL19 RPL23 TPX2
Column: DataSheet2.xls-A3A_Overlap_with_TCGA-Unnamed_15

Genes (9): HNRNPC ILF3 MAPK3 RPL14 RPL15 RPL18 RPL23 RPL24 TUBA1B
Column: DataSheet2.xls-A3A_Overlap_with_TCGA-Unnamed_16

Genes (9): HNRNPH1 IRS1 NRAS RPL15 RPL18 RPL18A RPL24 RPL27 TUBA1C
Column: DataSheet2.xls-A3A_Overlap_with_TCGA-Unnamed_17

Genes (9): HNRNPH2 MAPK3 PABPC1 RPL18 RPL18A RPL19 RPL27 RPL29 TUBB
Column: DataSheet2.xls-A3A_Overlap_with_TCGA-Unnamed_18

Genes (9): HNRNPK NRAS PIK3CA RPL18A RPL19 RPL23 RPL29 RPL3 TUBB4B
Column: DataSheet2.xls-A3A_Overlap_with_TCGA-Unnamed_19

Genes (9): HSPA8 NUP88 PPP1CA RPL19 RPL23 RPL24 RPL3 RPL30 TUBGCP2
Column: DataSheet2.xls-A3A_Overlap_with_TCGA-Unnamed_20

Genes (9): IK PIK3CA PTBP1 RPL23 RPL24 RPL27 RPL30 RPL32 UBA52
Column: DataSheet2.xls-A3A_Overlap_with_TCGA-Unnamed_21

Genes (9): LUC7L3 POLR2L RPL10 RPL24 RPL27 RPL29 RPL32 RPL35 UBB
Column: DataSheet2.xls-A3A_Overlap_with_TCGA-Unnamed_22

Genes (8): NUP210 RPL10A RPL27 RPL29 RPL3 RPL35 RPL35A UBC
Column: DataSheet2.xls-A3A_Overlap_with_TCGA-Unnamed_23

Genes (9): NUP88 RAN RPL11 RPL29 RPL3 RPL30 RPL35A RPL36AL YWHAE
Column: DataSheet2.xls-A3A_Overlap_with_TCGA-Unnamed_24

Genes (8): PNN RPL13 RPL3 RPL30 RPL32 RPL36AL RPL37 RPS6KB1
Column: DataSheet2.xls-A3A_Overlap_with_TCGA-Unnamed_25

Genes (8): POLR2L RPL14 RPL30 RPL32 RPL35 RPL37 RPL37A TGFB1
Column: DataSheet2.xls-A3A_Overlap_with_TCGA-Unnamed_26

Genes (7): RPL15 RPL32 RPL35 RPL35A RPL37A RPL38 TPR
Column: DataSheet2.xls-A3A_Overlap_with_TCGA-Unnamed_27

Genes (7): PRPF3 RPL18 RPL35 RPL35A RPL36AL RPL38 RPL39
Column: DataSheet2.xls-A3A_Overlap_with_TCGA-Unnamed_28

Genes (7): PRPF8 RPL18A RPL35A RPL36AL RPL37 RPL39 RPL4
Column: DataSheet2.xls-A3A_Overlap_with_TCGA-Unnamed_29

Genes (7): PTBP1 RPL19 RPL36AL RPL37 RPL37A RPL4 RPL41
Column: DataSheet2.xls-A3A_Overlap_with_TCGA-Unnamed_30

Genes (7): RBMX RPL23 RPL37 RPL37A RPL38 RPL41 RPL5
Column: DataSheet2.xls-A3A_Overlap_with_TCGA-Unnamed_31

Genes (7): RPL24 RPL37A RPL38 RPL39 RPL5 RPL6 SAP18
Column: DataSheet2.xls-A3A_Overlap_with_TCGA-Unnamed_32

Genes (7): RPL27 RPL38 RPL39 RPL4 RPL6 RPL7 SF3B4
Column: DataSheet2.xls-A3A_Overlap_with_TCGA-Unnamed_33

Genes (7): RPL29 RPL39 RPL4 RPL41 RPL7 RPL7A SNRNP200
Column: DataSheet2.xls-A3A_Overlap_with_TCGA-Unnamed_34

Genes (7): RPL3 RPL4 RPL41 RPL5 RPL7A RPL8 SRRM2
Column: DataSheet2.xls-A3A_Overlap_with_TCGA-Unnamed_35

Genes (7): RPL30 RPL41 RPL5 RPL6 RPL8 RPLP0 SRSF10
Column: DataSheet2.xls-A3A_Overlap_with_TCGA-Unnamed_36

Genes (7): RPL32 RPL5 RPL6 RPL7 RPLP0 RPLP1 SRSF11
Column: DataSheet2.xls-A3A_Overlap_with_TCGA-Unnamed_37

Genes (7): RPL35 RPL6 RPL7 RPL7A RPLP1 RPLP2 SRSF5
Column: DataSheet2.xls-A3A_Overlap_with_TCGA-Unnamed_38

Genes (8): RPL35A RPL7 RPL7A RPL8 RPLP2 RPN2 RPS11 TCERG1
Column: DataSheet2.xls-A3A_Overlap_with_TCGA-Unnamed_39

Genes (7): RPL36AL RPL7A RPL8 RPLP0 RPS11 RPS12 TPR
Column: DataSheet2.xls-A3A_Overlap_with_TCGA-Unnamed_40

Genes (7): RPL37 RPL8 RPLP0 RPLP1 RPS12 RPS14 U2SURP
Column: DataSheet2.xls-A3A_Overlap_with_TCGA-Unnamed_41

Genes (6): RPL37A RPLP0 RPLP1 RPLP2 RPS14 RPS16
Column: DataSheet2.xls-A3A_Overlap_with_TCGA-Unnamed_42

Genes (6): RPL38 RPLP1 RPLP2 RPS11 RPS16 RPS18
Column: DataSheet2.xls-A3A_Overlap_with_TCGA-Unnamed_43

Genes (6): RPL39 RPLP2 RPS11 RPS12 RPS18 RPS19
Column: DataSheet2.xls-A3A_Overlap_with_TCGA-Unnamed_44

Genes (6): RPL4 RPS11 RPS12 RPS14 RPS19 RPS2
Column: DataSheet2.xls-A3A_Overlap_with_TCGA-Unnamed_45

Genes (6): RPL41 RPS12 RPS14 RPS16 RPS2 RPS20
Column: DataSheet2.xls-A3A_Overlap_with_TCGA-Unnamed_46

Genes (6): RPL5 RPS14 RPS16 RPS18 RPS20 RPS21
Column: DataSheet2.xls-A3A_Overlap_with_TCGA-Unnamed_47

Genes (6): RPL6 RPS16 RPS18 RPS19 RPS21 RPS24
Column: DataSheet2.xls-A3A_Overlap_with_TCGA-Unnamed_48

Genes (6): RPL7 RPS18 RPS19 RPS2 RPS24 RPS29
Column: DataSheet2.xls-A3A_Overlap_with_TCGA-Unnamed_49

Genes (6): RPL7A RPS19 RPS2 RPS20 RPS29 RPS3
Column: DataSheet2.xls-A3A_Overlap_with_TCGA-Unnamed_50

Genes (6): RPL8 RPS2 RPS20 RPS21 RPS3 RPS3A
Column: DataSheet2.xls-A3A_Overlap_with_TCGA-Unnamed_51

Genes (6): RPLP0 RPS20 RPS21 RPS24 RPS3A RPS4X
Column: DataSheet2.xls-A3A_Overlap_with_TCGA-Unnamed_52

Genes (6): RPLP1 RPS21 RPS24 RPS29 RPS4X RPS5
Column: DataSheet2.xls-A3A_Overlap_with_TCGA-Unnamed_53

Genes (6): RPLP2 RPS24 RPS29 RPS3 RPS5 RPS6
Column: DataSheet2.xls-A3A_Overlap_with_TCGA-Unnamed_54

Genes (6): RPS11 RPS29 RPS3 RPS3A RPS6 RPS7
Column: DataSheet2.xls-A3A_Overlap_with_TCGA-Unnamed_55

Genes (6): RPS12 RPS3 RPS3A RPS4X RPS7 RPS8
Column: DataSheet2.xls-A3A_Overlap_with_TCGA-Unnamed_56

Genes (6): RPS14 RPS3A RPS4X RPS5 RPS8 RPS9
Column: DataSheet2.xls-A3A_Overlap_with_TCGA-Unnamed_57

Genes (6): RPS16 RPS4X RPS5 RPS6 RPS9 RPSA
Column: DataSheet2.xls-A3A_Overlap_with_TCGA-Unnamed_58

Genes (6): RPS18 RPS5 RPS6 RPS7 RPSA UBA52
Column: DataSheet2.xls-A3A_Overlap_with_TCGA-Unnamed_59

Genes (7): RPS19 RPS6 RPS7 RPS8 SEC11A TXNRD1 UBA52
Column: DataSheet2.xls-A3A_Overlap_with_TCGA-Unnamed_60

Genes (5): RPS2 RPS7 RPS8 RPS9 UBA52
Column: DataSheet2.xls-A3A_Overlap_with_TCGA-Unnamed_61

Genes (15): ABRAXAS1 ACIN1 ACTB ACTR1A AHCTF1 ANAPC11 ANP32A ATF4 BOP1 CP EEF1A1 EIF4A3 ETF1 OS9 RPL10
Column: DataSheet2.xls-A3B_Overlap_with_TCGA-Molecules

Genes (15): AHCTF1 AKT1 ALMS1 ANAPC11 BCAS2 CCNA2 CSNK1D EEF1A2 EIF2AK4 EIF2B1 EIF4G1 FN1 PSMA3 RPL10 RPL10A
Column: DataSheet2.xls-A3B_Overlap_with_TCGA-Unnamed_6

Genes (17): ALMS1 ANAPC11 ANKLE2 ATF4 CCNA2 CCNB1 CCNE2 CHTOP DCAF13 EEF1B2 EIF2B4 EIF2S3 ETF1 H1-0 PSMA4 RPL10A RPL11
Column: DataSheet2.xls-A3B_Overlap_with_TCGA-Unnamed_7

Genes (15): ATF5 ATM CC2D1B CCNB1 CDC23 CPSF6 DIS3 EEF2 EIF2S3 HMGB2 NCBP2 PSMA5 RPL10 RPL11 RPL13
Column: DataSheet2.xls-A3B_Overlap_with_TCGA-Unnamed_8

Genes (16): BCL2 CCNA2 CCNB1 CDKN1A CENPF CRNKL1 CUL1 EBNA1BP2 EIF3A LMNB1 PABPC1 PSMB10 RPL10 RPL10A RPL13 RPL13A
Column: DataSheet2.xls-A3B_Overlap_with_TCGA-Unnamed_9

Genes (17): CCNB1 CDC23 CENPF CENPN CSTF1 EIF1 EIF3B EMG1 LMNB2 MCM3 PSMA3 PSMB4 RPL10 RPL10A RPL11 RPL13A RPL14
Column: DataSheet2.xls-A3B_Overlap_with_TCGA-Unnamed_10

Genes (17): CCNE2 CENPF CENPO CEP290 DHX38 EIF2AK1 EIF3C EXOSC8 MBP POLE PSMA4 PSMB7 RPL10A RPL11 RPL13 RPL14 RPL15
Column: DataSheet2.xls-A3B_Overlap_with_TCGA-Unnamed_11

Genes (17): CDC23 CENPN CENPP CEP70 DHX8 EIF2AK4 EIF3D EXOSC9 MT-ND1 POLE3 PSMA5 PSMC1 RPL11 RPL13 RPL13A RPL15 RPL18
Column: DataSheet2.xls-A3B_Overlap_with_TCGA-Unnamed_12

Genes (17): CDC7 CENPO CEP290 CETN2 DNAJC8 EIF2B1 EIF3E FBL MT-ND2 PSMA3 PSMB10 PSMC2 RPL13 RPL13A RPL14 RPL18 RPL18A
Column: DataSheet2.xls-A3B_Overlap_with_TCGA-Unnamed_13

Genes (17): CDKN1A CENPP CEP70 CKAP5 EFTUD2 EIF2B4 EIF3G FCF1 MT-ND3 PSMA4 PSMB4 PSMC3 RPL13A RPL14 RPL15 RPL18A RPL19
Column: DataSheet2.xls-A3B_Overlap_with_TCGA-Unnamed_14

Genes (17): CENPF CETN2 CKAP5 CSNK1D EIF2S3 EIF3I EIF4A3 HEATR1 MT-ND4 PSMA5 PSMB7 PSMD1 RPL14 RPL15 RPL18 RPL19 RPL21
Column: DataSheet2.xls-A3B_Overlap_with_TCGA-Unnamed_15

Genes (17): CENPN CKAP5 CUL1 DYNC1LI2 EIF3A EIF3L EIF4E IMP3 MT-ND4L PSMB10 PSMC1 PSMD11 RPL15 RPL18 RPL18A RPL21 RPL23
Column: DataSheet2.xls-A3B_Overlap_with_TCGA-Unnamed_16

Genes (17): CENPO CSNK1D DCTN1 EIF3B EIF4B FIP1L1 INCENP KRR1 MT-ND5 PSMB4 PSMC2 PSMD13 RPL18 RPL18A RPL19 RPL23 RPL26
Column: DataSheet2.xls-A3B_Overlap_with_TCGA-Unnamed_17

Genes (17): CENPP DCTN1 DCTN2 EIF3C EIF4E FUS KIF2A LTV1 MT-ND6 PSMB7 PSMC3 PSMD14 RPL18A RPL19 RPL21 RPL26 RPL26L1
Column: DataSheet2.xls-A3B_Overlap_with_TCGA-Unnamed_18

Genes (17): CHEK1 COXFA4L2 DCTN2 EIF3D EIF4G1 FOXM1 GLE1 KPNB1 NUCLEOLIN PSMC1 PSMD1 PSMD4 RPL19 RPL21 RPL23 RPL26L1 RPL29
Column: DataSheet2.xls-A3B_Overlap_with_TCGA-Unnamed_19

Genes (17): CKAP5 DYNC1LI2 EIF3E EIF5 HNRNPA1 HSP90AA1 LMNB1 NDUFB1 NOP56 PSMC2 PSMD11 PSMD6 RPL21 RPL23 RPL26 RPL29 RPL3
Column: DataSheet2.xls-A3B_Overlap_with_TCGA-Unnamed_20

Genes (17): DYNC1LI2 EIF3G EIF5B HNRNPA2B1 HSP90AA1 HSP90AB1 NDUFB11 NOP58 NUF2 PSMC3 PSMD13 PSMD7 RPL23 RPL26 RPL26L1 RPL3 RPL30
Column: DataSheet2.xls-A3B_Overlap_with_TCGA-Unnamed_21

Genes (17): EIF3I H2BC26 HNRNPA3 INCENP NDUFB2 NME7 NUP188 PABPC1 PSMD1 PSMD14 PSME2 RBM28 RPL26 RPL26L1 RPL29 RPL30 RPL31
Column: DataSheet2.xls-A3B_Overlap_with_TCGA-Unnamed_22

Genes (16): EIF3L HNRNPC INCENP KIF2A NDUFB9 NUP62 OPTN PSMD11 PSMD4 PSMF1 RPL10 RPL26L1 RPL29 RPL3 RPL31 RPL32
Column: DataSheet2.xls-A3B_Overlap_with_TCGA-Unnamed_23

Genes (16): EIF4A3 HNRNPD KIF2A NCAPD2 NDUFS5 NUP85 PCNT PSMD13 PSMD6 RPL10A RPL29 RPL3 RPL30 RPL32 RPL35A SEM1
Column: DataSheet2.xls-A3B_Overlap_with_TCGA-Unnamed_24

Genes (15): EIF4E HNRNPH1 MCM3 NCAPG NDUFV3 PKMYT1 PSMD14 PSMD7 RPL11 RPL3 RPL30 RPL31 RPL35A RPL36AL SHH
Column: DataSheet2.xls-A3B_Overlap_with_TCGA-Unnamed_25

Genes (16): EIF4G1 HNRNPK MDC1 NME7 PARP1 PPP2R3B PPP2R5C PSMD4 PSME2 RPL13 RPL30 RPL31 RPL32 RPL36AL RPL37 SYVN1
Column: DataSheet2.xls-A3B_Overlap_with_TCGA-Unnamed_26

Genes (15): EIF4G2 HNRNPL NUF2 PPP2R5D PSMA3 PSMD6 PSMF1 RPL13A RPL31 RPL32 RPL35A RPL37 RPL37A UBB XRCC6
Column: DataSheet2.xls-A3B_Overlap_with_TCGA-Unnamed_27

Genes (14): EIF5 HNRNPM NUP85 PPP2R5E PSMA4 PSMD7 RPL14 RPL32 RPL35A RPL36AL RPL37A RPL38 SEM1 UBC
Column: DataSheet2.xls-A3B_Overlap_with_TCGA-Unnamed_28

Genes (15): EIF5B HNRNPU PCNT PKMYT1 PSMA3 PSMA5 PSME2 RPL15 RPL35A RPL36AL RPL37 RPL38 RPL39 SKP2 VCP
Column: DataSheet2.xls-A3B_Overlap_with_TCGA-Unnamed_29

Genes (13): GRB2 HSPA8 PPP2R5C PSMA4 PSMB10 PSMF1 RPL18 RPL36AL RPL37 RPL37A RPL39 RPL3L UBB
Column: DataSheet2.xls-A3B_Overlap_with_TCGA-Unnamed_30

Genes (13): HNRNPA1 HTATSF1 PPP2R5D PSMA5 PSMB4 RFC1 RPL18A RPL37 RPL37A RPL38 RPL3L RPL4 UBC
Column: DataSheet2.xls-A3B_Overlap_with_TCGA-Unnamed_31

Genes (12): HRAS LENG1 PPP2R5E PSMB10 PSMB7 RFC2 RPL19 RPL37A RPL38 RPL39 RPL4 RPL41
Column: DataSheet2.xls-A3B_Overlap_with_TCGA-Unnamed_32

Genes (13): HSPA5 LUC7L3 PSMA3 PSMB4 PSMC1 RAD21 RFC5 RPL21 RPL38 RPL39 RPL3L RPL41 RPL5
Column: DataSheet2.xls-A3B_Overlap_with_TCGA-Unnamed_33

Genes (13): IRS1 METTL3 PSMA4 PSMB7 PSMC2 RCC2 RPL23 RPL39 RPL3L RPL4 RPL5 RPL6 SEM1
Column: DataSheet2.xls-A3B_Overlap_with_TCGA-Unnamed_34

Genes (13): MAP2K1 NCBP2 PSMA5 PSMC1 PSMC3 RPL26 RPL3L RPL4 RPL41 RPL6 RPL7A SEC13 SKP2
Column: DataSheet2.xls-A3B_Overlap_with_TCGA-Unnamed_35

Genes (13): MYC NUP188 PSMB10 PSMC2 PSMD1 RPL26L1 RPL4 RPL41 RPL5 RPL7A RPL8 SFI1 UBB
Column: DataSheet2.xls-A3B_Overlap_with_TCGA-Unnamed_36

Genes (13): NKX6-2 NUP210 PSMB4 PSMC3 PSMD11 RPL29 RPL41 RPL5 RPL6 RPL8 RPLP0 SMC1A UBC
Column: DataSheet2.xls-A3B_Overlap_with_TCGA-Unnamed_37

Genes (12): NUP62 PABPC1 PSMB7 PSMD1 PSMD13 RPL3 RPL5 RPL6 RPL7A RPLP0 RPLP1 SMC3
Column: DataSheet2.xls-A3B_Overlap_with_TCGA-Unnamed_38

Genes (12): NUP85 PDPK1 PSMC1 PSMD11 PSMD14 RPL30 RPL6 RPL7A RPL8 RPLP1 RPS11 SPC24
Column: DataSheet2.xls-A3B_Overlap_with_TCGA-Unnamed_39

Genes (12): NXF1 PIK3C2B PSMC2 PSMD13 PSMD4 RPL31 RPL7A RPL8 RPLP0 RPS11 RPS13 STAG2
Column: DataSheet2.xls-A3B_Overlap_with_TCGA-Unnamed_40

Genes (12): PAPOLA PPP1CA PSMC3 PSMD14 PSMD6 RPL32 RPL8 RPLP0 RPLP1 RPS13 RPS14 TUBA1B
Column: DataSheet2.xls-A3B_Overlap_with_TCGA-Unnamed_41

Genes (12): PNN PSMD1 PSMD4 PSMD7 RPL10 RPL35A RPLP0 RPLP1 RPS11 RPS14 RPS15A TUBA1C
Column: DataSheet2.xls-A3B_Overlap_with_TCGA-Unnamed_42

Genes (11): POLR2A PSMD11 PSMD6 PSME2 RPL10A RPL36AL RPLP1 RPS11 RPS13 RPS15A RPS16
Column: DataSheet2.xls-A3B_Overlap_with_TCGA-Unnamed_43

Genes (12): POLR2L PSMD13 PSMD7 PSMF1 RPL11 RPL37 RPS11 RPS13 RPS14 RPS16 RPS18 TUBA8
Column: DataSheet2.xls-A3B_Overlap_with_TCGA-Unnamed_44

Genes (11): PSMD14 PSME2 RBBP4 RPL13 RPL37A RPS13 RPS14 RPS15A RPS18 RPS19 TUBB
Column: DataSheet2.xls-A3B_Overlap_with_TCGA-Unnamed_45

Genes (12): PPIE PSMD4 PSMF1 RPL13A RPL38 RPS14 RPS15A RPS16 RPS19 RPS20 SEM1 TUBB4B
Column: DataSheet2.xls-A3B_Overlap_with_TCGA-Unnamed_46

Genes (12): PPIH PSMD6 RAD21 RPL14 RPL39 RPS15A RPS16 RPS18 RPS20 RPS21 SFI1 TUBB6
Column: DataSheet2.xls-A3B_Overlap_with_TCGA-Unnamed_47

Genes (12): PPP1R8 PSMD7 RAN RPL15 RPL3L RPS16 RPS18 RPS19 RPS21 RPS24 TPX2 TUBGCP2
Column: DataSheet2.xls-A3B_Overlap_with_TCGA-Unnamed_48

Genes (12): PQBP1 PSME2 RCC2 RPL18 RPL4 RPS18 RPS19 RPS20 RPS24 RPS28 TUBA1B TUBGCP4
Column: DataSheet2.xls-A3B_Overlap_with_TCGA-Unnamed_49

Genes (12): PRPF3 PSMF1 RPL18A RPL41 RPS19 RPS20 RPS21 RPS28 RPS29 SEC13 TUBA1C TUBGCP6
Column: DataSheet2.xls-A3B_Overlap_with_TCGA-Unnamed_50

Genes (11): PRPF31 RAD1 RPL19 RPL5 RPS20 RPS21 RPS24 RPS29 RPS3 SEM1 YWHAE
Column: DataSheet2.xls-A3B_Overlap_with_TCGA-Unnamed_51

Genes (12): PRPF8 RAD17 RPL21 RPL6 RPS21 RPS24 RPS28 RPS3 RPS3A SMC1A TUBA8 YWHAG
Column: DataSheet2.xls-A3B_Overlap_with_TCGA-Unnamed_52

Genes (12): PUF60 RAD9A RPL23 RPL7A RPS24 RPS28 RPS29 RPS3A RPS4X SMC3 TUBB ZWINT
Column: DataSheet2.xls-A3B_Overlap_with_TCGA-Unnamed_53

Genes (11): RAD9B RBM10 RPL26 RPL8 RPS28 RPS29 RPS3 RPS4X RPS6 SPC24 TUBB4B
Column: DataSheet2.xls-A3B_Overlap_with_TCGA-Unnamed_54

Genes (11): RBM17 RCC2 RPL26L1 RPLP0 RPS29 RPS3 RPS3A RPS6 RPS8 STAG2 TUBB6
Column: DataSheet2.xls-A3B_Overlap_with_TCGA-Unnamed_55

Genes (11): RBM7 RFC2 RPL29 RPLP1 RPS3 RPS3A RPS4X RPS8 RPS9 SUMO1 TUBGCP2
Column: DataSheet2.xls-A3B_Overlap_with_TCGA-Unnamed_56

Genes (11): RFC5 RPL3 RPS11 RPS3A RPS4X RPS6 RPS9 SARNP SPCS1 TMPO TUBGCP4
Column: DataSheet2.xls-A3B_Overlap_with_TCGA-Unnamed_57

Genes (10): RPL30 RPS13 RPS4X RPS6 RPS8 SART1 SEC13 SRP14 TUBA1B TUBGCP6
Column: DataSheet2.xls-A3B_Overlap_with_TCGA-Unnamed_58

Genes (10): RPL31 RPS14 RPS6 RPS8 RPS9 SEC13 SEM1 SRP19 TUBA1C UBB
Column: DataSheet2.xls-A3B_Overlap_with_TCGA-Unnamed_59

Genes (8): RPL32 RPS15A RPS8 RPS9 SF3B1 SPC24 SRP54 UBC
Column: DataSheet2.xls-A3B_Overlap_with_TCGA-Unnamed_60

Genes (8): RPL35A RPS16 RPS9 SF3B2 SRP72 TP53BP1 TUBA8 YWHAE
Column: DataSheet2.xls-A3B_Overlap_with_TCGA-Unnamed_61

Genes (8): RPL36AL RPS18 SF3B3 SMG8 SRP9 TUBB4B UBB YWHAG
Column: DataSheet2.xls-A3B_Overlap_with_TCGA-Unnamed_62

Genes (7): RPL37 RPS19 SLBP SRPRA TUBB6 UBC UPF1
Column: DataSheet2.xls-A3B_Overlap_with_TCGA-Unnamed_63

Genes (5): RPL37A RPS20 SLU7 UBB YWHAE
Column: DataSheet2.xls-A3B_Overlap_with_TCGA-Unnamed_64

Genes (5): RPL38 RPS21 SNRNP200 UBC YWHAG
Column: DataSheet2.xls-A3B_Overlap_with_TCGA-Unnamed_65

Genes (5): RPL39 RPS24 SNRNP35 VPS4A YWHAH
Column: DataSheet2.xls-A3B_Overlap_with_TCGA-Unnamed_66

Genes (5): RPL3L RPS28 SNRPB VRK2 ZWINT
Column: DataSheet2.xls-A3B_Overlap_with_TCGA-Unnamed_67

Genes (321): ACTB ACTG1 ACTR2 ACYP2 ADAMTSL4 ADAR ADCY1 AGR2 AHCY AHSA1 ALDH3B2 ANAPC5 ANKH ANKRD13D ANKRD50 ANP32A AP1M2 AP2M1 ARF1 ARFGAP1 ARPC3 ATAD2 ATIC ATP5F1C ATP5F1E ATP5MC2 ATP6V1A ATP8B4 ATXN1L AXIN1 BAG6 BIRC5 BRD2 BRD7 BTF3L4 BUB3 C1QBP C1QTNF6 C22orf23 CA14 CALM2 CALML4 CALU CAND1 CAP1 CAPZB CBR3 CCAR1 CCDC152 CCT2 CCT3 CCT5 CCT7 CD24 CDC6 CDH1 CEP20 CEP41 CHCHD2 CHRM4 CIBAR1 CLIC1 CLPTM1L CLVS1 CMTM7 COL4A5 COPB1 COPG1 CPSF6 CRABP2 CREB1 CTDSPL2 CYCS CYP3A5 CYRIB DDR1 DDX27 DDX46 DHX15 DHX9 DKC1 DLG5 DSP ECT2 EFR3A EIF1AD EIF3C EIF3CL EIF5AL1 ELP2 ENSA EPCAM EPRS1 ERAP1 ERBB3 ERH ETFRF1 FAM217B FAM234A FAM50A FBP1 FBXL3 FH FSD2 FUS GAPDH GARS1 GATA3 GCC2 GFRA1 GID8 GNAS GNB1 GNB2 GPI GPM6B GPT GREB1 H2AZ1 H3-3A HARS2 HAT1 HINT1 HMGB3 HMGN1 HNRNPA2B1 HNRNPC HNRNPH2 HNRNPK HOOK2 HSP90AB1 HSPA4 HSPA5 HSPA8 IGFBP5 ILF3 IMMT IRAK1 ITGB1BP1 JAM2 JUP KANSL1L KATNA1 KHDRBS1 KIF23 KPNA2 KPNB1 KRIT1 KRT18 KRT19 LDHA LRBA LTAP1 MAGED1 MCC MCF2L MCM10 MDH2 MLYCD MPHOSPH10 MREG MRPS23 MRPS25 MTRFR NEB NEDD8 NELFCD NFKB2 NNAT NOL10 NOL11 NOLC1 NOMO2 NOP10 NOP58 NPM1 NRAS NSD2 NUCLEOLIN NUP107 NUP210 OAS3 OAZ1 OPN3 OS9 P4HB PAH PAQR3 PARK7 PARP1 PBLD PCM1 PDIA4 PFDN4 PHB1 PKM POLE PPDPF PPIA PPIB PPIF PPIL1 PPP2CA PRICKLE2 PRKAR1B PRKCH PRKD2 PRKDC PRMT1 PRPF3 PRR11 PSIP1 PSMA5 PSMB2 PSMB4 PSMC6 PTBP1 PTMA R3HDM1 RAB10 RAB11A RACGAP1 RAD21 RAD23B RAN RCAN3 RCC2 RET RHOD RMDN1 RNF114 ROM1 RPL30 RPL8 RPLP1 RPN2 RPRD2 RPS2 RPS3 RPS6KB1 RRM1 RRN3 RTRAF RYR3 S100A11 S100A14 SAFB SEC23IP SELENBP1 SEM1 SEPHS2 SEPTIN9 SET SF3B4 SF3B6 SFPQ SH3GLB2 SIK2 SKIC2 SKP1 SLC25A5 SLC35A5 SLC39A6 SLC7A2 SMARCC1 SMARCD2 SMC2 SRSF10 SSBP1 SSRP1 STMN1 STRAP SUMO2 SUPT16H SUPT6H SYCP3 SYT15B SYTL2 SYTL5 TARDBP TARS1 TCEAL4 TFF1 TIMP1 TMBIM6 TMED2 TMEM106C TMEM80 TMSB10 TPI1 TPX2 TRA2A TRIP13 TSN TSR2 TSR3 TUBA1B TUBB TUBB4B TXN UBB UBE2I UBE2Z USP7 VCP WBP11 XBP1 XRCC5 XXYLT1 YWHAB YWHAZ ZBTB38 ZNF217 ZNF480 ZNF506 ZNF571 ZNF768 ZNG1A ZNG1C ZNG1F ZWINT
Column: DataSheet3.xlsx-A3A_High-GeneID

Genes (320): ACTB ACTG1 ACTR2 ACYP2 ADAMTSL4 ADAR ADCY1 AGR2 AHCY AHSA1 ALDH3B2 ANAPC5 ANKH ANKRD13D ANKRD50 ANP32A AP1M2 AP2M1 ARF1 ARFGAP1 ARPC3 ATAD2 ATIC ATP5F1C ATP5F1E ATP5MC2 ATP6V1A ATP8B4 ATXN1L AXIN1 BAG6 BIRC5 BRD2 BRD7 BTF3L4 BUB3 C1QBP C1QTNF6 C22orf23 CA14 CALM2 CALML4 CALU CAND1 CAP1 CAPZB CBR3 CCAR1 CCDC152 CCT2 CCT3 CCT5 CCT7 CD24 CDC6 CDH1 CEP20 CEP41 CHCHD2 CHRM4 CIBAR1 CLIC1 CLPTM1L CLVS1 CMTM7 COL4A5 COPB1 COPG1 CPSF6 CRABP2 CREB1 CTDSPL2 CYCS CYP3A5 CYRIB DDR1 DDX27 DDX46 DHX15 DHX9 DKC1 DLG5 DSP ECT2 EFR3A EIF1AD EIF3C EIF3CL EIF5AL1 ELP2 ENSA EPCAM EPRS1 ERAP1 ERBB3 ERH ETFRF1 FAM217B FAM234A FAM50A FBP1 FBXL3 FH FSD2 FUS GAPDH GARS1 GATA3 GCC2 GFRA1 GID8 GNAS GNB1 GNB2 GPI GPM6B GPT GREB1 H2AZ1 H3-3A HARS2 HAT1 HINT1 HMGB3 HMGN1 HNRNPA2B1 HNRNPC HNRNPH2 HNRNPK HOOK2 HSP90AB1 HSPA4 HSPA5 HSPA8 IGFBP5 ILF3 IMMT IRAK1 ITGB1BP1 JAM2 JUP KANSL1L KATNA1 KHDRBS1 KIF23 KPNA2 KPNB1 KRIT1 KRT18 KRT19 LDHA LRBA LTAP1 MAGED1 MCC MCF2L MCM10 MDH2 MLYCD MPHOSPH10 MREG MRPS23 MRPS25 MTRFR NEB NEDD8 NELFCD NFKB2 NNAT NOL10 NOL11 NOLC1 NOMO2 NOP10 NOP58 NPM1 NRAS NSD2 NUCLEOLIN NUP107 NUP210 OAS3 OAZ1 OPN3 OS9 P4HB PAH PAQR3 PARK7 PARP1 PBLD PCM1 PDIA4 PFDN4 PHB1 PKM POLE PPDPF PPIA PPIB PPIF PPIL1 PPP2CA PRICKLE2 PRKAR1B PRKCH PRKD2 PRKDC PRMT1 PRPF3 PRR11 PSIP1 PSMA5 PSMB2 PSMB4 PSMC6 PTBP1 PTMA R3HDM1 RAB10 RAB11A RACGAP1 RAD21 RAD23B RAN RCAN3 RCC2 RET RHOD RMDN1 RNF114 ROM1 RPL30 RPL8 RPLP1 RPN2 RPRD2 RPS2 RPS3 RPS6KB1 RRM1 RRN3 RTRAF RYR3 S100A11 S100A14 SAFB SEC23IP SELENBP1 SEM1 SEPHS2 SEPTIN9 SET SF3B4 SF3B6 SFPQ SH3GLB2 SIK2 SKIC2 SKP1 SLC25A5 SLC35A5 SLC39A6 SLC7A2 SMARCC1 SMARCD2 SMC2 SRSF10 SSBP1 SSRP1 STMN1 STRAP SUMO2 SUPT16H SUPT6H SYCP3 SYT15B SYTL2 SYTL5 TARDBP TARS1 TCEAL4 TFF1 TIMP1 TMBIM6 TMED2 TMEM106C TMEM80 TMSB10 TPI1 TPX2 TRA2A TRIP13 TSN TSR2 TSR3 TUBA1B TUBB TUBB4B TXN UBB UBE2I UBE2Z USP7 VCP WBP11 XBP1 XRCC5 XXYLT1 YWHAB YWHAZ ZBTB38 ZNF217 ZNF480 ZNF506 ZNF571 ZNF768 ZNG1A ZNG1F ZWINT
Column: DataSheet3.xlsx-A3A_High-Gene

Genes (155): ABI1 ACSBG1 ACSM3 ANO9 ANP32B ANXA2 AP1G2 ATF7IP2 BRD7 C12orf60 C5orf34 CACNB2 CCDC183 CCDC28B CCDC66 CDSN CLN3 CLVS1 CNBP CP CPLX1 CSKMT CYFIP1 DBI DEK DIS3L DPP7 DTX1 DYNC1LI2 EAF1 ECHS1 EEF2 EMC3 EML2 EOLA1 EVL FAM13A FAM151A FAM53B FBL FBXL15 FBXL19 FKBP6 FLNA FN1 GLS2 GNAO1 GRIP2 HMGB1 IDUA IFNGR2 IL17D IL17RC IL24 IL7 IREB2 IRF1 ITFG2 KIF2A KLHL27 KRT24 LCORL LDLRAD2 LRPAP1 MAP3K15 MAPK15 MARCHF7 MAST4 MCF2L2 MLXIP MRPS34 MYH9 NAP1L1 NDOR1 NKIRAS1 NME3 NOS3 ODAD1 OSBP2 OSCP1 PCDHA3 PDCD1 PDRG1 PHYKPL PIGL PNN POFUT1 POLH PPP1R16A PPP2R5C PRIMPOL PROB1 PRRT3 PSORS1C1 PTPRE RAB37 RAD9B RCE1 RDX RIF1 RIOX2 RNF213 RNH1 RPAIN RPL11 RPL32 RPL6 RPS14 RPS24 RPS6 RSPH14 RUBCNL RUFY1 RUNDC3A SCRIB SEC14L1 SELENOO SEMA3B SGPP2 SHMT1 SLC16A8 SLC26A1 SLC39A4 SMAD9 SMC3 SPATA24 SPDYE2 SPDYE6 SPSB3 SRP19 SRPX2 SRSF7 STS TEX2 TKT TMEM186 TMEM205 TNFRSF1A TONSL TPT1 TRUB2 TSTD2 TTC39A TXLNA UBC UQCC3 USP11 WDR54 WIPI1 ZNF124 ZNF213 ZNF324 ZNF350 ZNF586 ZNF749
Column: DataSheet3.xlsx-A3B_High-GeneID; DataSheet3.xlsx-A3B_High-Gene

Genes (134): ARHGEF33 ARL17B ARRDC3 BACE1 BACH1 BEST1 BMP4 BRD1 CA11 CARD14 CCNA2 CDC42SE1 CDC50A CDH8 CERKL CIRBP CLN5 COA3 COX20 CTNNAL1 DDHD1 DDX17 EHD4 EML1 EXOSC6 F2RL1 FADS1 FANCE FZD4 GGT7 GLI2 GNPTG GOLM1 GPC1 GPR171 GPT HGS HNRNPU HOXA7 HP HS6ST2 HYCC1 IFNGR1 IL18BP IL4 INTS8 IPO11 ITGB7 ITPR1 KIF7 KLC1 KRT8 L3MBTL3 LAMP2 LGALS8 LGR4 LMTK1 LPP LRRC37A2 MAP7D2 MARS1 MBD1 MCMDC2 MIA3 MRNIP MRPS9 MST1 MTMR7 NECAB2 NFRKB NME7 NOB1 NOSTRIN NR1H3 NR1I3 NSUN5 NTPCR OGDH OGG1 PABIR3 PC PCDHB13 PDE4D PDK1 PDPR PDZD8 PIGZ PLCD4 PLOD2 RAB2B RAB3GAP2 RAET1G RBBP7 RCHY1 RLF RNF123 SCYL3 SERPINB9 SGPP2 SHANK3 SIGLEC10 SLC24A5 SLC25A28 SLC35F1 SLC38A10 SLC4A5 SLC6A4 SMYD4 SNX32 SNX7 SSTR2 TBC1D4 THUMPD3 TKT TMPRSS9 TRAF3IP3 TRAPPC2 TRIM59 U2AF1 UBXN6 UQCC2 UQCC6 VIL1 VPS36 WDR19 WLS WNT11 ZBTB25 ZC3H7A ZNF248 ZNF263 ZRSR2 ZSCAN30 ZYX
Column: DataSheet3.xlsx-A3H_Hap_I_High-GeneID; DataSheet3.xlsx-A3H_Hap_I_High-Gene

Paper: PMC12890242
